Paper: PMC11793774 (part 21 of 25)
Gene lists read by software from the paper's tables and supplementary files (Rummagene). Names were converted to human gene symbols, whatever the organism studied; row order is not kept.

Column: ppat.1012456.s013.xlsx-B_cells-Unnamed_0
Genes (948): CCNK, SOD2, ALCAM, UBA3, PICALM, DDX56, TNFRSF13B, CD72, SEL1L3, MT-CO1, NFIL3, ADAM15, RPS9, CCNY, WDR13, VMA22, CLEC2D, WWP1, LY86, IRF5, TMEM256, TMEM156, PTGER4, SEPTIN6, PSMD7, ACP5, ARL5B, CCR6, TMEM273, ACBD3, ELL3, MTIF3, PAPSS1, ABCG1, TNF, ADK, ATP1B3, RPS20, NPC2, CASP4, CR1, HSPA5, PNPLA2, ST6GALNAC3, FBXO33, CEPT1, RAP1GDS1, ID2, SQSTM1, ERGIC2, ARRDC2, UQCRQ, DLGAP1, VOPP1, MDGA2, GLIPR2, ABHD12, CEMIP2, SDC4, GALNT10, TIA1, ATF1, HCK, PELI1, FURIN, SARAF, PPM1E, GGNBP2, LMNA, SAMTOR, NOC3L, MAP4, DENND4A, RAB5A, SLC15A4, ARIH1, TUBA4A, MTCH2, NFKBIA, OSBPL10, TMEM50A, BLOC1S2, RUNX3, CD8A, VAMP8, SLC38A1, SPECC1L, HERPUD1, RGS2, CCDC91, HMOX1, RNF139, FUOM, HNRNPU, PRKACB, MTIF2, TXNIP, BOD1L1, RASSF5, TRIM13, TMEM243, BZW1, ZNF75A, GPBAR1, PARM1, JADE2, WTAP, HNRNPF, PIN1, IKZF3, PEBP1, MYO1F, FAM177A1, NEK6, CKS2, YBX1, SIK3, DNTTIP2, TPM3, CD40, SP140, RABL6, CSNK1G2, S100A10, UCP2, ZBTB7A, DEPP1, ST3GAL5, XKRX, PFKFB3, SRSF5, CHRAC1, ADGRE5, APOBEC3H, MT-ND2, ABHD17A, TCIRG1, LCP2, COMMD10, LTB, CD151, ARHGEF6, G3BP2, FDX1, SRGN, DOCK8, TAGLN2, NR1H2, ATF6B, H2AC20, RNASEH2B, GRK3, CDC25B, SPAG16, SFTPB, MAN1A1, NFKB1, APBB1IP, CRTC3, RPL32, B3GNT7, ANXA1, RBM8A, MAML2, CYBB, ELF1, SP110, EIF4A3, CD79B, FCGR2B, RPS12, ACTR2, ZC3H10, MKNK2, ALOX5AP, SMAP2, KCNIP3, GIMAP7, BANK1, IRF2, ZBTB32, PRCP, PLK3, ARMC2, RUNX1, CHN2, POLD4, EIF5, PTPN6, CD38, ITGA4, RNASET2, ESYT2, FCMR, BCL7C, CHRNE, CD83, RAMP3, LSP1, ARID5B, ITGB7, OSBPL8, HS3ST1, BMP2K, ITGB2, BTG2, ARHGAP9, CD48, VPS13C, LUZP1, ZNF44, SWAP70, AP1S2, CCNL1, PRXL2C, TIMP3, MEF2D, CAPN2, FXYD5, DDA1, BHLHE40, ANXA11, RASSF4, IL10RA, ZNF292, MAPRE2, SORL1, LYN, CIZ1, RAP1GAP2, H1-10, SMIM14, SNX29, HSCB, ARF1, CD1C, GAS7, LPGAT1, CNDP1, RASGEF1B, CLIC5, EIF4B, RIPOR1, EEF1G, FBRSL1, CDK5RAP2, SNX2, KLF3, ISG15, NPM1, KLHL8, SYTL3, TMEM259, BTG1, ELL2, ZFP36L2, FCER2, AKAP9, DHX58, SLC39A10, TOB1, HOPX, H1-3, CCDC66, IMPDH2, CEBPZ, SLC3A2, CASP12, CD63, TIGAR, VAV3, HMGN3, PDE4A, GSN, YPEL3, TRAPPC11, COMT, HEBP2, TAPBPL, LGALS3, RHOB, INPPL1, CCND3, CD200, AGER, DIPK1A, CD9, RPL8, CRIP2, PIK3CG, ADRB2, NICOL1, CYRIA, SFTPA1, CALY, NAAA, ECHS1, SERTAD1, RAB31, INSIG1, CUL9, RNASE4, CCL5, RPL13A, AHNAK, BLNK, GCN1, CLNS1A, RRP7A, ZFP36L1, SEPTIN9, PLEC, TBC1D14, SCPEP1, PTPN22, BTLA, SSPN, SLAMF6, DYNLRB1, ZFAND5, COMMD6, CNTNAP2, EPAS1, MYO1G, TPRG1L, KHDRBS2, TIPARP, HVCN1, LUC7L3, GPR155, SNN, ADD3, RUBCNL, MCL1, EMILIN2, ITGAX, RAP1B, RGS1, ZNF107, EMD, MT-ND3, RHOH, MXI1, TGFBR2, NR4A2, FAM117B, SLC29A1, PIM3, S100A4, NAP1L4, FMNL1, HSP90B1, CD180, ADGRG5, RBMS1, RPL19, OGDH, BTN2A2, BCL11A, RGS9, PPM1J, HSH2D, LRRFIP1, ANKRD49, MT-CO3, NUAK2, PATJ, RAMP2, PVRIG, MAP4K1, CIITA, PBXIP1, LIMD2, EGR1, DDX3X, EIF3M, ZDHHC3, PITPNB, RABEP2, PHACTR2, TBC1D9, SLC7A5, PDCD1, STMN3, FCHSD2, RPS4Y1, WWOX, ANXA2, CD52, PPFIA2, FCRL1, CREBZF, CST3, SSBP2, ZEB2, KCNQ5, ZNF703, EHBP1L1, TCL1A, TYROBP, LSM8, H2AJ, CRIP1, ARID5A, MBD2, LETMD1, PPDPF, CCDC107, TSC22D3, PYHIN1, TPD52, RPL3, SCN2A, ADPRM, KRAS, TUBB6, HSP90AA1, STX17, ZNF296, VSIR, SCIMP, AGK, ARHGDIA, TRA2B, RAB11A, ARHGAP15, ZRANB2, EIF3L, KLF10, FKBP8, SLX1A, TBC1D24, OSBPL11, HELQ, LRRFIP2, SNX5, S100A13, RABGAP1L, RNASE6, SOCS3, IFI6, NCOA3, UTRN, ZNF493, SLC9A9, AGBL2, NCF1, VIM, RPL37A, MCRS1, ISCA1, CACYBP, DNAJC9, FNBP1, METRNL, WHAMM, MAP1LC3B, GNB2, CEBPG, MT-ND4, ARL6IP5, DEXI, ID3, GNPTAB, CTSS, ACAP2, EIF2S2, STRADA, RPS21, STAP1, BEND5, CAB39, QTMAN, LFNG, NME3, ABCC4, CD86, TMEM201, AREG, DEDD2, JMJD6, MT-ND4L, S100A2, CPT1A, FMNL3, LSM10, ELMOD3, ADIRF, CDK14, SASH3, IQGAP2, PITPNM1, PPM1B, MT-CYB, ATP6V0A1, FGD6, ZCCHC7, RPL24, PTK2B, PLBD1, RIN3, AKAP13, NEDD4L, NUDT4, PRDX6, STK17A, HPCAL1, TENT5C, LNPEP, SETX, UTY, BNIP3L, RPRD1A, PAX5, CYSTM1, RASGRP1, NUDT22, CLINT1, ZYX, PARK7, ZNF318, LYST, TES, SYPL1, ARL4D, HMGB2, HPGD, RNPEPL1, GAPT, RAB5C, XRCC6, EIF3G, GNAL, LEPROTL1, AHCYL2, IFI30, PIK3CD, RABAC1, IFI16, CDKN1B, PLIN2, CSNK1G3, DNAJC1, DMXL1, PTP4A2, TBC1D5, UBE2L6, NFKBID, PAK3, MT-ATP8, PTPN1, TAMALIN, RPL31, RP9, CTSH, ZNF385A, VPS41, SH3BP1, KIAA0040, TTC24, RAB11FIP1, PLSCR3, SKIL, CR2, PLEKHA1, GIMAP6, CD69, HP1BP3, NDEL1, FRRS1L, CYB5R3, VDAC3, USP36, MZT2B, MARCHF3, RPSA, NRIP1, ARHGEF7, SCAMP4, TRAF3IP3, EIF4A1, DUSP1, NT5C3A, MILR1, GMFG, TMCO1, STX11, AKT2, ABLIM1, TSPO, SEPTIN7, RPS24, CDKN2D, PER1, HIVEP3, SYVN1, MOB4, JUND, RBIS, HSPD1, NUCKS1, TRERF1, OSER1, RNF220, APOBEC3D, IL21R, CMTM8, ADAP1, ODC1, SESN1, TMEM245, IL16, NRGN, TUBB, RPL18, PTTG1IP, CEP170, FCRLA, CREM, FOXO1, HSPH1, OGA, CORO1B, STRAP, PLP2, REL, NMB, RGCC, PFN1, SLC4A7, JUN, FKBP2, GPR174, IFRD1, RPL27A, ERGIC1, WIF1, IQCB1, CD44, SFTPC, CEBPB, USP9Y, RPS5, MYADM, FBXO9, DNAJB1, NPAT, SAT1, DPYSL2, ERP44, ETS1, GAB2, RESF1, DSTN, LTA, EGFL7, FAM133B, AP1M1, PTP4A1, CLCN7, USP48, MIDN, BTK, DDIT3, RNASE1, RASSF3, DNAJB6, ADAM19, DYNLT1, IRF2BP2, TRAPPC5, RNF11, FOS, HNRNPA1, TSPAN3, CCNH, CALM3, CSRNP1, KDM4B, HEATR6, SELENOK, EMP3, HNRNPA0, HIVEP1, MT-ATP6, MEF2C, PNPLA8, MT-ND5, ARHGAP32, TRIM22, CBFA2T3, UBB, TSC22D2, RPL10, NCAPH, PADI2, EFHD2, TOX, RAP1A, SELL, L3MBTL3, GNG7, AIM2, RELB, PPP1R9B, SSBP1, PSAP, MTCH1, NT5DC1, STYXL1, UBE2E2, MPZL1, CNST, INKA1, BCL2A1, RPL28, FLNA, CYCS, CLEC17A, TCF4, CD19, BACH2, MRPS6, POLM, RPL39, PDE4B, RARA, ACAP3, GRAMD4, ARL6IP4, GRHPR, CD22, BCL2, TNS3, DNPH1, CAV1, CD37, PIKFYVE, GPX4, ELOVL5, ZNF581, DGKG, PBRM1, TUBA1A, SERTAD3, SOX5, PSME1, ZFP36, SATB1, MICOS13, SLC38A2, ZDHHC8, RUNX2, HSPB1, SPATS2L, SRSF6, KDM6B, CSRP1, GPR183, GPHN, TOP2B, SHISAL2A, MSMO1, PLXNC1, ST6GALNAC5, GPCPD1, LMO2, MT-ND6, SLAMF1, SLC11A1, TNIK, ABHD17B, PTDSS1, JCHAIN, LRIF1, BORCS5, ACOT7, SSBP4, JAZF1, TESC, TGFB1, ANXA4, SYN2, PRKX, MAPK3, CDK2AP2, UBE2J1, ORAI1, SLC44A2, ITGB1, RPS28, PLTP, BICDL1, RFLNB, MGAT4A, NR4A1, TMSB10, GSPT1, PLEK, EZR, IKZF1, MBNL1, TBX21, FAIM, CBX4, EXOC4, GTF2I, PMAIP1, PDLIM1, CAPG, TASP1, ANTXR2, MAPK1IP1L, CAVIN2, ARAP2, CASP1, ZNF528, BUB3, ITPR1, AKR1B1, NR4A3, DPH3, KLF6, RHOBTB1, STK26, RPS19BP1, KLF2, DENR, SERP1, IFI27, IFI27L2, S1PR1, SRI, DUSP2, TBC1D10B, RCSD1, SEMA4A, MAML3, EYA2, STAMBPL1, DNAJA1, RASA2, ATP1A1, ARHGAP24, PRDM2, ENSA, TLE1, YWHAZ, GABARAPL2, GPR65, COX7C, PPP1R15A, YPEL5, CDC16, ETF1, GZF1, CD82, SLC2A4RG, NUFIP1, RPS4Y2, IL7, ACTG1, PLEKHF2, KANSL1L, MYL9, MT-CO2, MYL12B, TREML2, PREX1, MTSS1, ETS2, FOSB, MX2, HHEX, DIS3L2, PYCARD, ARF6, LCK, POU2F2, UBE2S, KIAA1328, FAM81A, TMEM131L, ATM, IMMP2L, SNAPIN, UVRAG, JUNB, HSPA9, INPP5D, COMMD8, PPM1K, EVL, FGD2, TCTN1, GPSM3, RETREG2, TOX2, GSTP1, ZBTB20, RAPGEF1, CD81, ACAD10, GIMAP4, AGO2, CDKN1A, DENND2D, SBDS, CCDC50, DYNLL1, BUD31, S100A6, GNA13, RILPL2, STAT5A, SMPD1, IMP4, TNIP2, PRAG1, CAPZB, CD47, OAZ1, DUSP5, WASHC4, TNFAIP3, PEA15, COMMD3, ZNF331, MAP3K8, CENPM, PLAAT4, S100A1, FGR, HSF1, SPAG9, PRR13, FAM89B, MT2A, RHOA, MOCOS, SLC2A3, RPS23, ARFGAP3, ATP10D, ZNF22, DRC9, DDX39A, SLC15A2

Column: ppat.1012456.s013.xlsx-Bronchial_vessel-Unnamed_0
Genes (1582): PKIG, KIF1B, BCAR3, KLF12, MIA3, INPP5A, BTBD3, PPP4R3B, NOP53, ILRUN, RIPK1, NUP98, CYTH1, SH2B2, ASL, FSTL1, KIT, ITPR1, PSMG1, DIP2A, SUPT5H, TRPS1, TUT4, MTUS1, ASCC1, NFIB, ATP5IF1, RPL35, ZNFX1, SETBP1, IFI27, CSDE1, EFTUD2, WWC3, H1-4, BPTF, ILF3, XXYLT1, AKT3, VWF, TIFA, SPRED2, ITGB2, DOCK8, TCF25, RCC2, CHSY1, HEATR6, NOSTRIN, RAB30, NFATC3, CLEC14A, GALNT2, SLCO1B3, SESN3, SNX9, M6PR, SRSF7, BCLAF1, TMED5, ABCB1, RAP1B, METTL15, SMC6, PDLIM1, ANGEL1, CLEC16A, PPP1R13B, TMEM131, ZNF592, KANSL1L, RAPGEF5, ZDHHC6, CACHD1, RAB28, GABPA, NCOA7, N4BP1, AMD1, YTHDF3, SERPINB9, IFI16, TAMALIN, USP8, PPRC1, IFRD1, AVL9, NPR3, TFPI, TPST2, CD40, INVS, DOCK3, ZBTB16, KLF8, RPS24, UBE2G2, STK17A, MTCH1, TBL1X, ELMO1, NUFIP2, SRPRA, AFF4, IMMP2L, CDKN1A, ARID5B, BMPER, MDGA2, RHOBTB1, EPHX1, RPS6KB1, CLDN5, RBM7, ABHD17B, VPS4A, TAF1B, SLC4A7, MAFF, MEF2C, MCL1, COPB2, ARRB1, CSRP2, PPP1CB, HSPA4, IFIT3, LMTK2, TPM1, ARAP2, CCDC92, ZC3HAV1, ITGA4, TRAF7, RAF1, CEP112, DDI2, NPM1, DYNC1I1, CDK17, ALG6, LSM14A, TMEM117, NCOR2, SLFN5, CTNND2, PAIP1, ARHGAP15, TAB3, PWWP2A, NEDD4, SASH1, HES1, MVP, XPO6, PITPNM2, SBF2, ANO6, TNIP2, RASA3, SPATA6, CYRIB, ZYG11B, NDUFAF2, HSPA4L, SERPINB6, EVL, WDR83OS, SF1, DUSP5, FRY, AMBRA1, TSC22D1, DNAJB6, LRRK2, ATP5PO, MAN1C1, EGFL7, TLE4, UACA, ZC2HC1A, PDE4D, ZYX, FSCN1, FGFR1OP2, BABAM2, BATF2, ZZEF1, ZBTB35, ABHD5, HSPD1, ECE1, ZNF318, TMEM164, HIF1AN, ARIH2, CPSF3, ITGB4, DENND1B, TEX10, ARHGAP29, SYNRG, NOL4L, TRMT9B, BAALC, TGFBR2, DDIT4, ERO1B, CASKIN2, KANSL3, NR4A1, LRCH4, DOCK2, MT-ATP6, NTN4, TIAL1, SLC12A2, NIN, ESYT1, PRX, TAF11, SF3B1, PRKCH, AP2A2, LEPR, ARHGDIB, DSTYK, UHMK1, FGD5, DDX60, HELZ, AAMP, RSRP1, ELP3, ADGRL4, STT3B, PPM1D, MAP3K6, EP300, SLC39A10, INTS3, PIP4K2B, RNF125, EED, NAA35, PSMB8, RFX1, FAM76B, YWHAB, NME2, LIFR, TACC2, EPB41L4A, FOSB, WWP2, RNF130, MARCKSL1, STXBP1, PPP1R15A, PAM, PLGRKT, USP25, JDP2, MGMT, DGCR8, RPS6KA5, PIK3R3, FCHSD2, RCOR1, SMURF2, LMBR1, FADS1, GLRX3, COX6C, NDRG4, G3BP1, IRAK3, ANXA3, CCDC6, INTS4, TMEM41B, NCALD, UAP1, ZNF704, PAN3, HNRNPC, PARVB, STIP1, ENTPD4, RPS4X, ATXN7L3B, TPD52, CLASRP, RFX2, KIAA1328, CCDC88C, LAPTM5, CCDC91, TTF1, SETDB2, PPP2R5E, NOP58, TXNRD1, IFNAR1, BLTP3B, SPAG16, ZSCAN18, STAT5B, CYFIP2, PPFIBP1, UBE2S, SLC25A25, SSBP2, NET1, DELE1, EPAS1, HNRNPH3, STARD3, TGM2, SLCO2A1, DCUN1D1, SERPING1, GRIK4, NOTCH4, ITPR2, TMLHE, RASSF2, EIF3E, MYO10, TPM3, BRD4, DDX39B, SLC30A9, SUCLG2, LRRC49, HSP90B1, FLNB, MT-CYB, RAB21, ADAMTS9, PATL1, PTPRG, TOX4, PRKD2, FKBP5, LPP, ACTR3, TIPARP, DENND4A, EBPL, KLF2, INPP5F, KREMEN1, BARD1, TEAD1, QKI, PIK3CA, CPEB4, NPAT, NUP210, PHACTR1, TP53BP2, SOS1, ORC5, ENPP1, EEF1B2, NDUFB11, LONRF1, MLXIP, DNM1L, KCNMB4, AGER, AATF, EPS15L1, DDX50, FAM107A, NUP85, SCARB2, VPS36, UBR1, CCND3, PTPN1, DIPK2A, EIF4E2, ZCCHC7, BTN2A2, TXNL4A, NCOA1, MAN2A1, HNRNPA1, SPTAN1, EML4, NFE2L2, EHD4, SHISA5, MYRIP, YBX3, INTS6, CHSY3, CWC15, MTRF1L, JUN, EEF2K, BCL6, SKIC3, FAT4, SAMD12, ENTREP1, NUCLEOLIN, SCCPDH, TTLL5, DTX3L, CCT7, RPS4Y1, RRAS2, NMD3, RPL12, SERINC1, PACS1, BCL3, MYL9, ARMC10, RALB, ATG2B, ADGRA2, NEK3, TXNDC12, SENP5, CHD9, DNA2, CCNYL1, CD82, GUCY1B1, ZNF207, PIEZO1, NEDD4L, CDC42SE2, MYO1D, VIPR1, NKTR, METTL6, CYSLTR1, HIVEP2, VAPA, SPCS2, SNRPD2, MCF2L, PPME1, CRTC3, UBR3, OSMR, RHOB, TOPORS, TMTC1, SYNDIG1, ZBTB1, PRKD3, SCAPER, PPP1R10, RPS6KA2, FGL2, SDE2, TSC22D3, NTNG2, SMARCAD1, RBMS2, RPN2, PTPRD, FAM204A, TMEM131L, MAGI1, SH3KBP1, SREK1, TNIK, EIF3H, SAMD9L, PTPA, CLASP2, RTF1, TMEM132C, OSBPL11, CD46, ETS2, EDN1, TMEM123, IFI6, PSMD1, USP3, SMAD5, FARP2, EVC2, AZIN1, HLTF, NAPA, SVIL, ARHGAP6, USP15, CHKA, AAK1, ANXA1, LPGAT1, TDP1, VAMP3, RAB3GAP1, ATP7A, PTPN2, IQSEC1, ARHGAP31, ETNK1, MRPS27, GNAI3, KDM3B, SAMHD1, ECPAS, TNFRSF10B, ATF3, SLC16A14, TMX3, RNF217, TOMM7, MVB12B, DTD1, TMEM183A, MYOM1, BRMS1L, AK2, BZW1, JAK1, TOGARAM1, MACROD2, NOS3, MYO6, RBMS3, GRN, TNRC18, ATE1, MAP3K8, ARHGAP26, SMYD3, OSBPL8, MORF4L2, ZNF43, CCNH, SERTAD1, MIDEAS, SIPA1L3, DYNC1LI1, MICB, UBE2D3, NNMT, RAB5B, PHAX, MEIS1, ZC3H10, CLTC, SMARCA1, CCDC85A, PPIL4, ITGB1, PLK2, MFF, EGFL8, HINT1, ABHD6, HEMK2, SSH1, RELL1, ATL2, DIAPH1, GPALPP1, HTRA1, ATP6V1A, ME2, NAMPT, ZCCHC10, MSRB3, MTMR12, PIK3CB, PPP2R5A, PECAM1, GATA6, HNRNPA2B1, ATP13A2, SUB1, SEC23A, PCDH17, ETF1, ACER3, STK17B, TRIB1, ZDHHC14, ANKRD10, PHLPP1, RTN4, COL4A1, VAV3, THUMPD2, ID2, ATP2A3, FYN, YWHAG, RFTN1, UPF2, GNAQ, SPARCL1, DGKD, RPN1, RIPOR2, PPP1R16B, RNF115, ZHX2, SEMA3G, HMGCS1, NUDT9, CCNG1, BFAR, A4GALT, VRK2, LASP1, GIGYF2, SLC35D1, NDFIP2, USPL1, ADAM19, WIPF1, SORBS1, SNRK, SMNDC1, RELCH, OSBPL5, ARHGEF10, NDUFS7, PLEC, MAP4K3, MT-CO1, RIGI, KPNA4, MAPRE2, PDCD11, EIF4A1, PBX3, PDE6D, BCL2L1, HECTD2, SMG5, VCAM1, TCEAL4, RIN2, KDM4B, SLC2A3, SHB, TAF1, PRKX, TRMT11, LDLR, CCM2, MEF2A, CAMSAP2, PSMA4, PICALM, MAML3, ARHGAP25, SEM1, CRYBG1, KDM6B, TSPAN2, PGM5, ZNF654, RPS12, GBP3, ZNF24, HELB, KLHDC10, TBC1D2B, GABPB1, MCMBP, TNKS, MFAP1, CEP192, THRB, KHDC4, SLC38A9, MICOS13, TNFRSF10A, ARID4B, MPP3, PDCD7, P2RX7, RFX7, SH3D19, DNAJC1, MECP2, OPA3, MAST2, ZBTB38, GRAMD1A, ZNF672, TBC1D9, MRRF, FOXN3, GPHN, DCTN2, DDB1, ERAP1, CDC42EP2, CCM2L, KIAA1217, ADD3, JMJD1C, PHKG2, NFXL1, CORO1B, SDCBP, CTNND1, SH3PXD2A, DUSP6, EDF1, RRP12, FBXO11, NXPE3, POLG2, SP140, RNF122, MPDZ, URGCP, TPI1, DECR1, KLHL23, IL15RA, RAB7A, CRY1, RNF10, NRROS, PTPRJ, TRAF3, FBXW11, ATXN7L1, HERC6, ETV3, UBL3, PLCD4, CLPX, WTAP, NCK1, CTBP2, RIPK2, FAF2, IKZF1, STX11, RGS7BP, USP40, KAT6A, TSPAN5, STOM, HDX, ACAD10, TBC1D4, PALMD, WDSUB1, RGS6, KLF9, LTC4S, TBL1XR1, ADD1, XYLT1, NCKAP5L, L3MBTL4, WWOX, FLT1, PPP4R2, NPTN, HOPX, RALGPS2, FOXO3, QSER1, GSN, ZBTB7A, ST13, JADE2, CDH5, VIM, PLPP1, PDE9A, SACM1L, PDS5A, KLF10, PDE4B, WASF2, LDHA, RPL24, TMEM88, RWDD1, CLK4, TNPO1, DOCK11, NFIA, HYAL2, BCL2, KDM5A, BIRC3, MICU3, ABCA1, TASOR, FBXO33, JUND, MYO1B, NDE1, ZNRF3, MEIS2, GNB1, CD164, IFI44L, SEL1L, PTPN9, TMED2, CITED1, DYNLL2, SMG1, ZFPM2, ARID5A, ITPKB, GNL3, IKBIP, NUAK1, RANBP3, USHBP1, RAB14, SAP30BP, ZMYND8, HNRNPA0, LAMP2, MRPS6, PELI1, SH3BP5, RB1, STXBP6, SUPT3H, SNTG2, EID1, TBCEL, ME3, NAV3, ACTR2, FNBP1L, PLSCR4, RAPGEF4, CEP57L1, EIF4G1, RPS6KC1, YWHAE, NPHP3, WDR43, BAZ1B, DENND2B, BCL7B, HDAC7, SRSF6, POLH, EGFR, SEPTIN11, BAZ1A, STK38L, DOCK9, ADIPOR2, PAIP2, MED25, ADGRF3, ADORA2B, KALRN, EIF3J, TPP2, AUH, HECW2, SLC25A43, ARRDC3, SORT1, TCP1, MTF2, VPS8, GOLM2, DOCK4, SLC66A2, MIMS1, TAF7, NABP1, ZNF460, HACD2, SMC1A, DNAJB4, CTSS, AFF3, CLIP1, CLEC3B, ITCH, RNF152, TRIO, CELF2, LRRC8C, EHD2, RAB5A, SAMTOR, CD38, SPECC1L, RPL3, ADRB2, FHIT, NOVA1, SOS2, RPS5, GLCE, OCIAD1, DOCK1, PRMT3, SGMS1, GCC2, GCN1, ADA, HNRNPDL, PIP5K1B, DPYSL2, CD151, SCARB1, HERPUD1, MANEA, MAOA, CD47, HNRNPUL1, UFD1, TEX264, SEPTIN7, CSNK2A2, KBTBD2, MAPK1IP1L, LPIN2, ANAPC4, ACSL4, PDLIM3, ARPC5L, HSD17B11, CLU, NT5C3A, GPR155, SCMH1, SARAF, DCP2, HOMER3, PLCL2, POLR1B, AVEN, TMCC3, HM13, COPG2, HNRNPU, BRI3, TBCD, RPS29, CDK14, SCLT1, CTIF, MAN2C1, SAR1A, FRRS1, UXS1, USF3, PDZK1IP1, TSPAN18, RPS9, ZNF652, GRK5, DNAJB1, DAB2, CST3, NMT1, MIB1, OTUD7B, CD36, HDAC4, SLC25A3, MT2A, ABL2, CAPN2, SHOC2, GCNT2, FAM174B, RPRD2, FTO, IRF1, TGFBR1, DYM, ZCCHC2, IKBKB, GATAD2A, PARP9, JAK2, NFIX, CDC50A, LYN, LACTB, RAD51B, GPHRA, GOSR1, HECTD4, ANKRD12, RPL7A, TUBGCP3, KHDRBS1, BTG2, HEXA, ZNF248, NR3C2, PRIM2, RNASE1, SPPL3, RRBP1, DNAJA1, CSNK1E, SP3, CHD3, ITGA6, FNDC3A, TMC6, HIBADH, RAB11A, ERI3, ZFP36L1, PTPN11, TMEM263, ADIRF, GPRASP3, TK2, PTBP2, RPL4, PJA2, LAMA4, BEND7, TBC1D22A, MTERF1, TRA2B, CNOT6, TMEM44, PTPRA, MED17, IFFO1, FTH1, ADGRL2, BTG1, ARGLU1, PPP1R12A, ARNT2, SKAP2, ITSN2, SLFN13, TOX3, SH3RF1, ZFP36, LIMCH1, RAB2B, JARID2, RNF19B, AFDN, EGR1, CAPZB, UBXN4, SUCO, NAP1L1, NUP155, CLTA, MIDN, WWTR1, CD109, KDR, SMAD4, AGO4, ZRANB3, TSPAN4, MGAT5, SATB1, FRA10AC1, PDE8A, ICA1, KDELR2, FAM177A1, OPHN1, PKNOX1, TRIR, HNRNPF, ARHGAP18, ATXN1, ATP2A2, MLF1, PTPRC, NHLRC2, COX7A2, RNF213, USP10, LPCAT3, SIRT2, HSPA14, CIRSR, ACTN4, ZNF267, EPS15, RAMP3, CREBZF, ABLIM1, PLEKHB2, GALNT10, SNX25, FOCAD, CDC14A, RBL2, CLIC4, PPM1G, KIFBP, PTPRB, VPS13A, TRPC4AP, EXPH5, DISP1, TXNIP, HNRNPH2, ERO1A, USP9Y, XAF1, SRFBP1, XBP1, SLC25A32, PGAP1, CHORDC1, PDE7A, ZNF331, SEPTIN10, CSRNP1, MARCHF3, TGFBR3, SNAP23, GPR137C, TRERF1, BACH2, EPB41L5, CYB5A, MAN1A2, CEP83, PDXDC1, HMG20A, PPP1R9A, KHDRBS2, RPS6, DGKA, RNF19A, RBL1, SAT1, NIPAL2, ZNRF2, MMP16, FLT4, GLUL, CRIM1, CERS5, LDB2, TSPAN7, CTH, WDR20, ZBTB10, DCBLD1, COG6, MSN, ZNF423, VPS45, SIAH1, RYBP, TSC22D2, TLL1, SPAG9, DHX15, CHST11, ABCC1, BANK1, SUCLA2, NSD3, NDFIP1, UBAP2, UBE2L6, CAVIN2, ATXN1L, ADGRB3, H2AZ1, SPARC, ELOVL5, RNF138, HERC3, PMEPA1, MT1E, SESN1, MIER1, UBE2R2, TLK1, MAP4K5, IFIT1, BCAM, RBM25, CDKAL1, DDX3Y, HK1, CLSTN1, CNOT10, EIF4A2, MAT2A, AFG3L2, NIPSNAP2, H2AC6, PLAA, CNKSR3, SLC41A1, TSPAN14, RBCK1, ANKS1A, LIMS2, CADPS2, GBE1, IGF1R, KDM7A, NUB1, TPM4, PSMD13, UVRAG, TMEM50A, YWHAZ, EZR, ARF4, IL13RA1, CEP295, MT-ND4, FAM241A, PARVA, SERGEF, TERF2, VPS13B, CCNY, LYST, CPNE2, PCNP, DPY30, CALD1, KIAA1671, GNA13, SRPK2, TTC28, UTY, CCNL1, AAMDC, STX7, EPB41L2, ASRGL1, SETD2, FAM20B, PABPC1, PRKCE, ACE, VPS37B, BCAS2, PHF6, XRCC5, TTC17, FAXDC2, HNRNPR, SLC25A30, NBR1, TACC1, WWP1, CMTM8, YAF2, PHF10, KLF13, ADAMTS6, NT5DC1, SMCHD1, RRP15, ZSWIM4, CSGALNACT1, SRSF4, SLC30A7, TBCK, TCERG1, RBBP7, SMC4, ST6GAL1, EFNB1, CTNNA1, ZNF121, ERI1, ZNF366, TM4SF1, FRYL, PTPRE, MORC3, ELF1, AOPEP, NIPBL, SIN3A, CREB5, MAD1L1, PFKFB4, HEATR1, HIF3A, CCDC25, AKAP10, PCF11, SNTB1, SLCO2B1, NCSTN, STK24, SLC29A1, SKIL, MAPKAPK2, PMAIP1, KHDRBS3, APC, EDEM1, ZNF800, PER3, AP3S1, RPH3AL, SETX, SRGAP1, EML1, SIN3B, NCKAP1L, MOSMO, RALY, GYG1, CAST, PLCG2, GRK3, GOLGA4, VKORC1L1, CLIC5, YLPM1, RGMB, SAMD4B, ZCCHC24, POC1B, EPHB1, UNC13B, ICAM2, DYSF, COBLL1, LPL, SNRNP70, SBNO2, DAPK1, BAG3, NEO1, ITGA2, MBOAT2, FAR2, SYPL1, ZNF528, BAIAP2, FAM149A, GCH1, PRDM8, ARL5B, FAM53B, TECPR1, IL1RAP, TNS1, GLS, PLA2G6, ESCO1, SOBP, DRC8, ZFHX3, MAPK14, IGFBP7, HDAC2, RASGRP3, NIPA2, TINF2, ARF6, MTOR, PALD1, PDE1C, BLOC1S5, MT-ND4L, CEMIP2, ZNF429, RBPMS, MYO1E, NDST1, L2HGDH, TIGAR, UBAC2, ESF1, POT1, ACTG1, SRBD1, MARK3, TAF9, NOL10, SPTBN1, ARPC3, HNRNPAB, SLC6A4, VAMP7, CCDC66, C2CD3, CCDC50, ZFC3H1, EFCAB11, ITGA9, GABARAP, ENTREP2, ZEB2, CHD2, PRKN, RIN3, JAM2, UGCG, FABP5, KANK3, XRN1, FGR, PTPN12, EPC2, MAX, TSPO, CCDC59, RGS3, SMAD6, CERT1, ADCY4, USP37, ZNF700, VCL, TRRAP, CLDND1, TMEM233, CUL1, CSNK1D, PRKCB, TRIP10, SOX18, GADD45B, EFNB2, ZFP37, LAMB2, CGAS, NRIP1, NTRK2, ARL15, RNF144B, EIF5, MGP, PDK3, ADGRF5, USP12, AMMECR1L, ZFX, PANK2, HACE1, CCDC174, ABCC8, MTDH, NOC3L, EZH2, PXDN, RGS5, ARHGAP24, APCDD1, ZNF608, MYO9A, TNK2, DNAJC15, ZNF507, FARP1, LTBP4, SMAP2, GSE1, YPEL2, CGGBP1, PLEKHG2, RXYLT1, ATP1A1, SP4, C1GALT1, ZDHHC17, AKAP13, PCSK5, APBB1IP, THADA, PCM1, HDLBP, ARHGEF3, MOV10, CYLD, HSPH1, ROBO2, NISCH, BLMH, PARP8, TMEM100, NXN, CCND1, WFDC1, RETSAT, RPSA, CUL3, CAPN7, ALPK1, TRIOBP, DAP3, PNN, SQSTM1, RPS6KA3, PRPF6, FGD4, COXFA4, ANKRD42, USP48, ASAP1, SLCO3A1, SNW1, STX12, LANCL2, ZNF420, TFG, TULP3, MAPK6, NAA50, SGCE, CA4, FAM3C, SFMBT2, TM9SF3, CAPZA2, HSPA8, TMEM140, TBC1D8, DNMT1, MTURN, PURA, ENPP2, SHROOM2, PSMA2, DAP, MED8, TOP1, BOD1L1, HS2ST1, FBXL17, PFDN5, H1-0, GAK, ATRX, NKAIN2, DDIT3, CEP85L, GRB2, FHIP2A, FAM13A, SH2D3C, SDF2, MCFD2, FOS, CEBPD, LONP2, SWT1, GBP7, TIMP1, PLEKHM3, PRSS23, TPR, LEMD3, ABHD18, FAM171A1, KIZ, NCBP1, NFIL3, PTCD3, MTMR14, RALGAPA1

Column: ppat.1012456.s013.xlsx-Capillary-Unnamed_0
Genes (490): RAPGEF4, RPL15, RPL5, RPL23A, COX4I1, CEMIP2, PIK3C2A, RPL12, EZR, RPL23, FAM167B, RAC2, PER1, CYRIB, MIDEAS, TCIM, EIF3G, MCF2L, NTRK2, SASH1, FNBP1, BTF3, ATP5MC2, GAPDH, ZC3H10, PFDN5, TPM1, PFN1, TBC1D10B, NXPE3, PPP1CA, TAGLN, SKIL, LTB, RPL9, EPAS1, DNAJB1, RPS26, TFPI, CNOT8, CD52, ABCG2, CHST12, GATA2, PALM2AKAP2, TBCB, ARHGAP18, CCSER1, SLCO1B3, RPL18, ZFP36, DLC1, TNS1, PLIN2, CDK14, CHCHD10, PML, AFF3, PMAIP1, VWF, FZD4, SCCPDH, RPL13A, DDIT4, CLDN5, WSB1, PABPC1, TIMP3, PLPP1, PXDN, SON, RNASE1, PPP2R5A, PDE4B, EIF4B, SORBS1, IFIT3, GPX4, CADPS2, SRSF10, RPL35A, XXYLT1, LEPR, AFDN, MT-ND6, CD38, RPL28, SERPINB9, CCNL1, SLCO3A1, RPL39, HPGD, BIRC3, IFIT2, SELENOM, FOSB, MRPL23, TLE4, EML1, WWTR1, SH3BP5, LDB2, RPS2, CEBPD, MYO1D, FKBP5, HSPD1, EEF2, BTG1, PLSCR1, NEDD9, TXNIP, RPL13, RPS21, COMMD6, RPS4Y1, SUB1, IDO1, IFI44L, ENO1, HNRNPA1, LAPTM5, EEF1G, RBMS3, EIF3F, FHOD1, ARHGAP29, FTH1, ESAM, ZDHHC3, CCDC85A, RPL6, FAR2, TTC28, BMPR2, RPS5, FOXO3, RPS27L, CHCHD2, ABLIM1, TUBB, HSP90AA1, ATP5F1E, KHDRBS3, CEP85, RPL7A, RPL4, CA4, NFIB, MT-ND4L, RPL32, RBPMS, ASAP1, ABCC8, RGCC, KLF4, RNF115, ACTG1, EEF1A1, F11R, RPL10, PTPRG, RPS23, FADS1, ATP5MG, PPFIBP1, CSK, GPBAR1, BHLHE40, FAM107A, LIFR, RPL19, MT-CO1, MARCKSL1, RPS28, GPSM3, MT1X, PTPRC, ANKS1A, BAG3, CASP12, ID2, TMTC1, KIAA1217, BAIAP2, RPL37A, SLC27A5, MAOA, ITGA6, FLT1, ZNF518B, PPP1R9A, JUNB, NOSTRIN, MYO10, TPT1, RIN3, S1PR1, RPS6, RPL36AL, KALRN, EMP2, CD36, CALCOCO2, CLEC3B, CAVIN2, SOX4, SCARB2, H2AZ2, ECE1, LSP1, UQCRH, VIPR1, PARK7, LTC4S, IFI6, NME2, ACOX1, MT2A, OST4, LIMD2, S100A16, PRDX1, HINT1, RRP7A, CLEC1A, CD74, YBX1, TMEM100, NECTIN2, LRRC32, PAK4, OAZ1, SOCS3, CLIC5, RPS13, ITIH5, EIF3E, TNFRSF10B, DAB2, RPL7, EFNB1, JUN, AIP, STXBP6, PIK3R3, RPL22L1, EDN1, DOCK6, RPL27A, NFKBIA, IFIT1, COTL1, TMCC3, SNX5, RPS15, ZNRF3, VAMP8, HSPH1, MT1E, CLU, MYL9, FLNA, RACK1, RPL38, RNF213, SYNDIG1, EIF3K, EIF3H, RPS4Y2, ENG, ACTB, RPN1, PRKCH, DBI, MXD4, TRMT112, MMP16, FYN, HSPA12B, DUSP6, TJP1, PMEPA1, SEPTIN6, ADORA2B, THRB, TRIM22, MYRIP, CTIF, CHD9, MRI1, DTL, FAM171A1, APLP2, TPK1, ARHGEF3, PDE3B, NXN, NDUFB2, CRIP1, BTBD3, HNRNPH2, ZBTB16, RPL27, TSC22D3, KLF9, TSPAN14, TMEM258, DOCK9, RPS9, FCN3, CSGALNACT1, SGK1, TNFRSF6B, PIEZO1, ADGRL2, EGR1, ELOA, PLA2G6, CD82, RPS29, SH3RF1, NUDT3, GPR146, NET1, PPIA, NSA2, UBB, GCN1, CLEC14A, SLF1, ME3, TMEM132C, CCNI, SGCE, RPL24, SERPING1, JUND, COX6C, EFCC1, SNTG2, RAPGEF5, GADD45B, NOTCH4, RPL35, NPM1, RPL10A, ATP6V1G1, RPS11, CCRL2, ABRACL, BST2, DEPP1, RNF144B, NAP1L1, KAT6A, RPLP2, RPS7, EIF1AY, EFNB2, KRTCAP2, LPL, ETS2, FAXDC2, CORO1A, HBB, STARD3, NKTR, ANXA6, RPS17, COX7C, TRA2B, PPP1CC, NUCLEOLIN, SLC25A6, DUSP1, SNTB1, PRKX, MBNL1, ZDHHC14, NSG1, PTPRB, UBA52, RPS18, APOL2, SFTPC, SNRPG, ARHGAP26, IGF2, TOMM7, MT-CYB, ATL2, FOXN3, IFI27, RPS16, SRGN, NDRG4, TNFRSF1A, EPB41L4A, ANKRD37, FLNB, SCN1B, CD9, CD109, ADGRF5, FSCN1, EGFL7, IFI30, RPL3, CYBA, ARHGAP6, PHACTR1, SLCO2A1, ATP5F1A, RGS6, ATP5PB, RPS3A, EEF1B2, RPS12, SAMTOR, MINDY4, RASAL2, HIF3A, RPSA, DISP1, PNMT, MX1, QKI, RPL8, FAU, CD37, HYAL2, CD48, ABHD6, NPR3, ADIPOR2, MZT2B, NOVA1, FBL, RPS8, STK17A, RPS24, RPS3, ADRB2, KIT, SPRY1, DDX60, ADIRF, OSTF1, RPLP1, SNRK, PITPNM2, OSMR, PRX, ADA, DNM3, TGFBR3, WFDC1, EIF3M, RPS4X, SNX25, RASIP1, TEAD1, PTPRCAP, ST6GAL1, ZFPM2, SLC2A3, SMDT1, NCK1, CNN2, RGMB, CCN2, RPS14, RPL26, TNFSF10, SRSF7, PECAM1, LRIF1, TNNC1, ARL15, FOS, HMGN3, SEC61B, SPARCL1, ADRB1, TMSB10, PRSS23, OAS3, SNX29, RPL22

Column: ppat.1012456.s013.xlsx-Capillary_aerocyte-Unnamed_0
Genes (265): RPL22, RPL19, SLC27A5, NET1, KLF6, TPD52L1, PPDPF, RPL8, FTH1, RPL35A, NDUFA5, JUND, LEPR, RPL27A, RPLP2, CHCHD2, ITGA4, ENPP6, CLU, TMEM204, KIAA1217, MT-CYB, TPRA1, MXD4, CA4, HMGB1, TLE2, PIM3, TCN2, MT-ND5, L1CAM, IFI6, MARCKSL1, SH3BP5, ZFP36L1, CEMIP2, COMMD6, PLEKHG1, DEPP1, SCCPDH, CADPS2, ADRB1, ADIRF, FKBP5, HTRA1, RPSA, SOX18, SELENOM, SCARB2, TSPAN14, PPIA, RPL10A, MT-ND6, EDIL3, SLC22A23, PABPC1, HIF3A, CCND3, ABCC8, ELOA, SKIL, RGCC, RPLP1, CDK2AP1, RPS3, NRROS, ISG20, MT-CO2, EMP2, FOSB, TCIM, RPS23, SIPA1L2, TLE4, ZBTB16, SAMTOR, RPS4Y1, SEC14L1, MYL9, KHDRBS3, RPL32, TMEM132C, RPL5, RAB11FIP1, RPS4Y2, GPBAR1, IFIT1, IGFBP7, AFF3, RPS29, BEX1, SPARCL1, MTUS1, BTBD3, S100A13, MT-CO1, ARHGAP26, RHOA, F11R, ID2, PECAM1, RPS6, RGS6, FSCN1, CDC42EP4, ARHGAP32, ITIH5, DNAJB1, RGS5, RPL13, RPS5, SULT1C4, NAP1L1, IFIT3, PCSK5, ZC3H10, RIN3, ZDHHC14, PLA2G4C, PTGDS, BTG2, GCN1, RPL38, MT2A, LUC7L3, SCARB1, TMTC1, ANKS1A, MT-ATP8, MRFAP1, FAM107A, DDIT4, TBX2, STK4, SRSF10, RPS26, SLC2A3, RPL6, MDGA2, SLC40A1, SUSD6, MT-CO3, SCN1B, RPS24, HSPA8, TSPAN13, MT-ND4L, CD74, ETS2, TRH, JUN, IFI27, RPS7, TRA2B, EFNB1, RPS12, PML, DPY19L4, RPL23A, HYAL2, RPS15, ADA, RPL4, RAPGEF4, APOD, RPS8, TXNIP, RPS16, RBPMS, THBD, HBB, RHOB, ID1, IFNGR1, PRDX1, EEF1G, CLEC1A, PLIN2, NUCLEOLIN, RPL26, RSRP1, DPYSL3, TAGLN, GSTM4, SNTG2, SPRY1, GPR146, RPL24, RNF115, RPS21, MX1, ACOX1, DST, YBX1, S1PR1, DCN, PFDN5, KLF2, LRRC8A, PDLIM1, VIPR1, CFD, RPS28, COXFA4, PNMT, WFDC1, CCNL1, RPS18, DUSP6, TIMP1, MGP, PRKX, GADD45G, MFGE8, SLCO2A1, NHERF2, RPL28, NTRK2, ADORA2B, ADRB2, RPL39, RCAN2, SLX1A, DOCK9, EML1, SOCS3, CHST12, PDE3B, BHLHE40, TPK1, PDK4, JUNB, CLDN5, TUBB6, FAM171A1, CYP2J2, PTP4A3, DYNLT3, ADGRG1, MT1E, RPL27, TCEAL9, TPT1, RPL3, SERTAD1, NTN4, TBCB, HLX, PDE4B, RPL35, SDK1, RPS3A, MT-ND4, CAVIN2, AKR1B1, XXYLT1, MSMO1, CRIP1, RPL7A, IDO1, NDRG4, CDKN1C, USE1, CEBPB, SOX4
